Paper: PMC9842026
Gene lists read by software from the paper's tables and supplementary files (Rummagene). Names were converted to human gene symbols, whatever the organism studied; row order is not kept.

Column: BTM2-8-e10384-s001.docx-4-Node
Caption: Section 5. A total of 19,080 genes were subjected to batch effect correction (Figure **S1**)  Appendix S1 Supporting Information  Click here for additional data file
Genes (66): ACTG2, ACTR2, ADM, ADORA2A, ADORA3, ADRA1A, ADRA1B, ADRA2A, ADRA2B, ADRB1, APLNR, APOA1, ARPC2, BDKRB2, BTK, CASP3, CCL2, CCL3, CD14, CHEK2, CTNNB1, CXCL1, CXCR2, DRD2, FPR1, HLA-B, HTR2B, HTR2C, ICAM1, IFNG, IL10, IL17A, IL17RA, IL1B, IL2RG, IL6, IL7R, ITIH4, LBP, LCP2, LILRB1, LILRB2, LILRB3, MAPK1, MAPK3, MMP9, MYD88, MYH11, MYLK, NFKB2, PGM1, PIK3CG, PIK3R1, PSEN2, RET, SERPINE1, STAT3, TCF3, TFRC, TGFB1, THBD, TLR2, TLR4, TNFSF11, TRAF6, WAS
